Paper: PMC10352595 (part 7 of 8)
Gene lists read by software from the paper's tables and supplementary files (Rummagene). Names were converted to human gene symbols, whatever the organism studied; row order is not kept.

Column: CTM2-13-e1310-s002.xlsx-Muscle-Unnamed_7
Caption: Supporting Information  Click here for additional data file
Genes (1475): NAA38 PIF1 MIA KRT18 PODXL KCNA5 FAM177B FBXO43 PLAUR SVEP1 GPR35 MT1X SCN9A NOTCH4 PTPRB FCAR HBQ1 CYP26B1 KCNJ8 MAP3K1 ENG JAK2 ELANE BCL11A BTNL9 NUP214 SLC2A5 UNC5B TREM1 CXCL10 EMC10 FERMT3 PHACTR3 GP9 TMEM182 ITM2A TFR2 GTSF1 SLC16A6 FNIP2 CCL23 PARP1 LUM ADAMTS1 CD209 TNFAIP3 CHI3L1 CD7 KCNMB1 FLNB FMOD UCHL1 C3 CASQ2 PLD4 BMP2 IER5 OR51E2 RPL37 SLC39A8 CCL3 RPS12 CELA2B HEY2 RBM24 GPIHBP1 CD163L1 PGF C1orf54 CLEC14A KIF2C RIBC2 PYCR3 AGRN ACTA1 CRISP3 AGAP9 MGAT4A GUCY1A1 CFI WDR37 COL1A2 HOXB7 EPB42 P2RY14 ZNF525 ANGPTL7 RPL15 TLR4 BATF3 GCG LMNB2 TRIM24 ACTA2 HLA-DOA ZFAND2A C6orf141 CIP2A TSPAN13 PLAG1 EMX2 RPS14 COTL1 LRP8 ADIRF NCF2 RAMP2 TXN CD14 FGF18 ID2 AMMECR1 COL2A1 MKI67 PILRA GYPA USP36 TRAF3IP3 BUB1 GPNMB TNF NRIP2 BAG3 ICAM4 RPL10 CD300A ADA PTAFR PLA2G2A SELL HJV MEDAG PRKCH RPL37A COL4A2 TIMP3 IGFBP5 DUSP1 TNFRSF11A DAB2 DUSP6 NETO2 KIF11 CD93 S100A10 NDRG1 AGTR2 CKAP2 HSPB3 TKT RPLP1 ACHE CREG1 ACKR3 RHOF DNAJB1 IDH1 EPAS1 MMRN2 IFI6 CLEC2D GGTA1 FN1 NRGN RPS8 PCOLCE INSIG1 SEMA3F ADRA2A SLC16A3 ATP1A2 STEAP4 CETP SERPINI1 SLA CAV1 CTSH CEBPA GPR19 IL1R2 GLB1L MAFB CD37 NGFR CD163 ANXA3 LILRB3 TNNT3 DRAM2 TRPV2 PTPRM FAM167B COL12A1 EGLN1 XYLT1 FGR ITGA2B GMFG IL3RA SMOX PTGER3 NEURL1B ANXA1 FMN1 MYRIP FSTL1 SLC16A7 MSTN TNFAIP6 MRLN FEN1 AOC3 SPINK2 MPEG1 PSAP CD86 HMGA2 E2F8 MEI1 DEPDC1 CCL4 PDGFRA CCDC18 FABP5 G0S2 LMO7 TMEM86A CD3D RPL7 CD177 H1-2 LEFTY2 RPL21 TRDN CSF1R HBA2 SEMA3G CDA HMGB2 ALAS2 RAMP1 GPR84 PAMR1 RPL19 OGN HMGA1 MXD3 SLC2A1 HLA-B CLEC7A GCLM C8orf48 FOLR1 CDC25A C12orf75 HBA1 RNASE3 EYA1 OSM H2AX TNFSF10 HSPE1 RILPL2 HLA-F KIF14 CYBA TTL BLCAP RANBP1 CPE CABLES2 C1orf162 TMEM88 ADGRG3 CXCL3 RNASE2 HIC1 COL5A1 JAM2 VWF DOK2 COL16A1 ISYNA1 SPC25 NPL LAMA4 IFI16 CSTA NNAT AZU1 CXCL14 PIMREG HAMP IL6R MFSD1 TUBG1 SMIM1 SERPINE2 CASP1 TMSB15A SELENBP1 FCGR1A RPL41 ISG15 SLC29A2 CTSG STOM NAMPT TUBB MMP28 ETS2 TESC UTS2 MYL11 LIPA FLT1 FCGR2B LGR4 CD69 FHAD1 PDZD2 ITGAL ITGB2 PRDM1 PDGFRL ATF5 RNASE6 DIPK1C EPCAM ZNF597 SOX18 PRAM1 MT-CO2 RPL36 STMN1 CTHRC1 ZC3H12C VNN2 GJA5 ISG20 MSRB1 S100A4 CD55 H4C3 SLITRK6 DPYSL3 SERPINA1 PDCL3 FLT4 TIGD6 TNNT2 FCER1A UROD ARHGDIB SHOX2 FOLR2 CD36 MPO IFI30 PDGFRB SPP1 EDNRB HLA-DQA1 HBD KIF22 GINS2 CD74 FCER1G APOBEC2 CSF2RA TIE1 TPP1 MS4A1 PROCR C5AR1 RETN KIT LXN ESAM PLXND1 SAMSN1 GATA1 IQCE HLA-DRB1 SMPX TFRC SLC25A22 TMEM132D FST THBS2 RPLP2 HBZ MT-CO1 NT5M RPL9 BMP5 GYPC MT-ND4 UNG A2M DCN GASK1B MNDA SLC41A1 RPS24 MYOZ2 CKM GSTT2B SLIT3 EEF1A1 S100B UROS MYOG PCDH12 RPS25 HBEGF MAGI2 ARPC1B ART3 FABP3 KCNB1 ORM1 TMCC2 MT2A RIPOR3 BGN JPT1 CRTAM RPS27 NCK2 RPS2 EXOC3L1 HMOX1 FNDC1 CCDC88C SRGN SLC16A10 GSN STK10 ZFP36 FECH CHST1 VMP1 CCR1 CFHR1 LILRA2 GMEB1 HBG1 ELK3 AEBP1 SPON2 HHAT GJA4 CD24 CEACAM1 ELN DDIT4 DLGAP5 GPR171 CTSS PPBP NR4A2 APOBEC3A AFAP1L1 FAM20B IL32 CCL4L2 LYST CD248 ARL11 TMEM100 CA2 RAD51AP1 SCUBE2 DUSP23 KIFC1 CLEC4E AQP1 FCN1 ARHGAP31 PTHLH C1S IRF5 NUF2 FBXO5 MYL4 KNSTRN CA3 MYL9 TCF15 CDK1 PRSS57 CA4 KPNA2 PRF1 VWA5A KERA TNFRSF19 HSP90AA1 NEDD9 TYMP S100A11 NCF4 RPL31 MOB3B CTSC TNNC2 RHAG RGS16 CD52 AURKA TENT5C ANGPTL1 TAGLN IER3 THBS4 POU2F2 TEK HMGB1 NCKAP1L MS4A4A RPS6 SLAMF7 CSRP3 OSBP2 FBN1 TWIST1 TBXAS1 SERPINB1 SERPINB10 PLTP TUBA1B ANGPTL4 HSPA8 PTGIR ACTG2 C1QC CD83 KIF20A RHOB NRP1 CAPG RPS3 NCAPD2 FCGR2A CDKN3 HP GIMAP8 LGALS2 HSPA1B LRRC32 ABCB10 BASP1 SLC25A39 ZNF503 LTF BID C16orf54 PECAM1 MYBPH CCDC81 PIM1 MMP19 HMBS PDLIM1 ROBO4 TYMS TMEM106A CTSK RPP25 IL2RG CPAMD8 SORBS2 CD80 CIITA MYOC DAPP1 S100A8 GIMAP6 ALPL CNRIP1 JAML FAM229A TOP2A CEBPE AVPR1A AVPI1 SLC2A3 VGLL2 PENK PCDHB12 BIN2 MYL2 HEMGN CAMP MLYCD HK2 NFKBIZ MGST1 RHOH FTH1 PLA2G7 ERRFI1 RPL35A JCAD CCNB1 NUSAP1 PLBD1 THY1 TNMD CILP TFPI2 UCP2 APOD EVI2A SNCA RPS23 GATA2 RPL32 RNF144B DCX EFNB2 EPHB1 PRSS35 CLIC2 ID3 ADAMTS16 MROH8 BLVRB CCK COXFA4L2 SYNGR2 GREP1 ANGPTL2 RRM2 FOLR3 RNF224 DCLRE1B HAPLN3 SLC25A37 APBB3 PYCARD FAM162B LTB PCNA TNFSF14 DIPK1B MGAM RPL26 LY86 GIMAP7 ANGPT2 RPS13 CRHBP SERPINB2 EDN1 PLEK ABI3BP HOPX HBM WARS1 SAT1 KLF2 IGF1 KRT1 RPL23 RETREG1 UAP1L1 SOCS3 SAMHD1 CARD16 LYZ F8 TFF3 MT-ND3 RPS11 ADGRE2 TOX2 CD48 LRATD2 MMRN1 HSPA1A RSAD2 MX2 NQO1 KIF24 SOX7 ZIC4 FBXL22 PTGS2 ICAM1 ENGASE SLC15A3 STXBP2 RB1 BIRC3 HSPH1 SYNPO2 ATR LGALS1 COL1A1 COL8A2 MYOM2 NPY HLA-DQA2 APOL1 MS4A6A NNMT IL2RB RPS17 MAPK9 ARAP3 IL1RN HHIP CSF3R IGFBP7 FZD7 TMEM156 PAWR FRAT2 DIPK2B STC1 HCLS1 DPT EGFL6 SPARC CYBB CAV2 KCNAB1 UBE2T PRDX2 GLUL LCAT CCR2 FPR1 LPL CDC45 KDR FOSB INHBA TYROBP IGFBP4 MSR1 ARMH1 MFAP4 FBLN1 CLEC10A CDH5 HGF NPNT CCER2 NSG1 TBC1D12 TREM2 PER3 PLD5 COL14A1 THBS1 PPP6R1 APOBEC3B PEAR1 TUBA1C ACTC1 RPL13A HLA-DMA C1QB CTSL FCGR3B CREM NFE2 MYH11 TMC8 GNG11 KRT17 CORIN RPL13 CHN1 LMNB1 RACGAP1 DHRS9 CMTM4 MT-CO3 CDCA7 RUSC2 LST1 SH3BGRL3 MCM8 GJB2 GYPB DEFA3 FCGR3A FCGBP LMOD1 RPL27 ZNF235 PLK2 AFDN HPGD HJURP CCDC170 C1QBP ZC3H4 KNL1 GYPE MYC PTPRR RPS3A CCND3 C1R BNIP3 APOBEC3C BIRC5 RUBCNL COL6A3 RNASET2 EVI5L VEGFA ABCD1 TSPAN2 RASGRP4 LIMD2 FAM20A AGTR1 KLC4 LILRA5 FGF7 PRKCD GPRC5B CHAC2 RGS18 ERBB3 NMU CYCS CCDC3 FTL CD200R1 NR4A1 GCNT1 MYOCD RAC2 ACTB BTBD6 LGALS12 PRND TMEM176B RAP2B EPOR UHRF1 SLC40A1 INPP5D PDGFD TTLL1 MXRA5 APOLD1 TNNI2 KLRB1 KITLG H2AZ2 CES1 HOXB2 CDC6 CTSD SLC48A1 PHF19 COL4A1 MT-ND2 RET PSMB9 LY96 NEFH PTX3 TGFB3 TMEM170B TBCEL CXCL16 CXCL12 HLA-DQB2 IRF7 SDCBP RPS19 AKNA TBC1D2 VAMP8 LILRB5 SCN4B CCNB2 DMTN AQP9 RPL18A RRP12 ANKH RPL5 CD300LB MEGF10 EFNA1 HPGDS RBP7 DEFB1 BPI CD34 LAPTM5 POSTN PTTG1 EMP1 HMGB3 RHBDF2 CD72 PTGDS VCAM1 SCRG1 RPL3 SORL1 ICAM2 BORA CDKN1A ADGRL4 C4orf17 KATNAL1 ARL4C FIBIN SCARA5 AURKB JUN SMC4 CPOX MAD2L1 BHLHE40 CLDN1 GCA SLC4A1 TP53I11 RGS2 IRF8 LCP1 VSTM1 EFEMP1 CCN2 DOP1B OTUD1 HCST LPCAT1 PLAC8 NDC80 CKS2 NIBAN3 RPL10A CCNA2 RFESD HACD1 VASN ORAI2 EFHD1 APOC1 NGF GAS2 CST3 TTN C1QA MT-ATP6 TLR2 FCMR TPM2 PROK2 PYGL ASGR1 HCK JAG2 CAV3 TNFAIP8 MCM4 MS4A7 PPM1J MYOF HIP1 FGF9 MAF MT-CYB EIF4A1 SRL GADD45B NKG7 CHST15 MAL2 CD53 HLA-DRA SGK1 EMCN MGLL MYL1 SNN RNASE1 CMYA5 MAT2A DUSP4 COX4I2 TSPAN7 COL3A1 NEXN CALCRL IL17B DMXL2 PRSS21 OSBPL8 SEMA3C HBG2 HCAR2 SHC4 FOLH1 GPC6 CEBPB CDC20 UBAC1 ZNF331 IL10 SELENOP LAIR1 STAB1 LOX CCN1 SFRP2 FBLN2 IGFBP6 HSPA6 MSRB2 TMSB10 CD4 ID1 PTPRC NPTXR MYCT1 CXCL2 PSTPIP2 MAML3 MINPP1 BUB1B TAGAP IL18RAP ABRACL COL6A6 ASGR2 SNAI1 SNX20 SHROOM3 LCK RPS29 LTB4R CENPF UBE2C SPEG CSGALNACT1 ATAD2 VSIG4 FITM1 ITPR3 SSUH2 IFITM1 CXCR4 ARL6IP1 ZC3H12A RIPOR2 LRRC25 FAM178B PLVAP C3AR1 TUSC1 SPINT2 KCND3 ECRG4 ISLR ECSCR COL11A1 GPX1 PLAC9 SOWAHD S100A1 IFI27 ST6GAL1 CADM1 LILRB2 PLCB4 RPL34 ADAP2 ADAM8 AIF1 COL5A2 BRSK1 RPL6 CXCL1 MS4A3 GAREM2 MAN1A1 S100P PGLYRP1 MYH7 FOXS1 MYMK PFKFB3 CHRDL1 SPN MYH8 CNTN1 GBP4 CYP1B1 NPPC CD9 CCNF UACA MYH3 C7 MRC2 SOD2 TK1 MXD1 RBP4 CLEC5A RPS15 MYLK H3C8 TRIB1 TLR6 RUNX1 ACSS2 CRABP2 ARG1 HLA-E CCL20 HHEX TPM1 FXYD5 ME1 H2AZ1 RAB42 CLIC4 MYO10 DEFA4 IL4I1 XCL2 CTSZ SCARF1 RAB20 VPREB3 ATP2A3 LPAR6 CHST2 MCM2 TROAP AHSP RERGL TCIM PIK3C2B NR4A3 ZNF462 IRAK2 LILRB1 OSBPL7 MFAP5 MEOX1 MYBPC2 CD79B LCN2 TMEM233 SHE PRC1 SMAD6 GJA1 GPAT2 KLF1 RAB7B RUNX2 ITGA6 SFRP4 TMEM140 GAP43 CD40 LRG1 AGR2 NELL1 CAVIN2 CLIC5 SOX4 PTPRE ADGRG2 RGCC TRIM7 OIT3 IGSF6 CDCA3 RCAN1 ERG ANPEP EVI2B NPR3 FAM43A MFSD2A CPVL LAT2 CD68 SERPINE1 TGFBI EDNRA PRCP S100A12 SACK1D SELE ADD2 CFD LLGL2 LPAR5 GPR137C TNC PBK RGR SIRT2 FHL1 CD300E TM4SF1 ENTPD2 CYYR1 COXFA4L3 CFP HLA-DRB5 ANLN CLEC4G AGT EPSTI1 SIGLEC7 TACC3 CXCL8 HSPG2 CADM4 RPL39 HOXC11 S1PR1 SATB1 MRC1 GAPDH NTS DNAJA4 PI16 HLA-DPB1 ALOX5AP GMPR TMEM92 PCLAF CPA5 HEY1 LSP1 RGS1 TPX2 ITGAX HBE1 CSRP1 ACTN2 NFKBIA CALD1 TRPC6 RPL35 IRF1 KRT40 OLFML3 HDX HLA-DQB1 SH2D3C GATM RPL24 OAS3 FRAS1 MZB1 FOXM1 HBB TFEC ETAA1 TUBB6 METRNL GDF15 VMO1 CCL5 ACE CLEC11A SLCO2B1 SPACA6 APCDD1 AFF1 TMEM260 CKB IFIT3 LGMN ROR1 AREG FNDC5 SGO1 OSBPL3 TUBB4B MGP RPL27A CLSPN IL1B APOBEC3G PDE3B FFAR2 FABP4 PSRC1 STX3 SMOC2 FOS ICMT PTN HES6 ZWINT ACSL1 FOSL2 PTCH2 CCL2 GPR183 B2M TNNI1 GLRX SPACDR RPS18 MX1 MAP3K7CL TRIM5 UNC45B TPPP3 TSPO2 BST2 RPS27A ZNF516 MT1G PLK1 CLIC3 F13A1 SLC71A2 DLK1 HIGD1B MPZ USP32 ADGRF5 APLN SERPINB8 LYVE1 CORO1A SPTA1 TNFRSF12A SULF1 NEK2 AIF1L ABLIM3 TMEM132C CYTIP TGM2 ERO1A MCEMP1 GPR85 NID2 HCAR3 APLNR HPS6 HILPDA SLN PDE6G NME1 MARCO CSTB OTULINL TNFSF13B MMP9 SLC11A1 LGALS9 CNN1 HECTD4 LYPD1 PLAC1 GPAT3 KYNU SELPLG RGL4 DRC10 HLA-C RHCE BCL2A1 CRABP1 TSPAN8 INSR IL10RA TNFRSF1B CCL8 SULT1E1 CCDC80 LAMP5 NUAK1 HLA-DMB ASF1B ASPN TNNC1 IGFBP3 PLAT RSPH9 CLEC2B CTSB RPS15A HLA-DPA1 EGFL7 CEACAM6 MAP1LC3C PLN ZNF547 TCL1A CACNG1 RPL11 RPS16 CLDN5 RERG F10 ANK3 SNED1 ASAH1 PRTN3 KLF6 L1TD1 CPA3 PDGFB JUNB FOXC1 SLC26A4 PLP1 OLFM4 MBP GPR65 SQSTM1 RPL30 CD1C LDHD MT-ND1 LGALS3 NFATC1 ADH1B CST7 S100A9 NEU4 RGS5 ATF3 ADM OLR1 GZMB CD1D GEM RPL23A NECTIN1 STING1 TWIST2 GNAI2 TMSB4X MEOX2 BPGM ZNF182 CHRND CLEC4A RELL2 C1QTNF9 FNDC4 ADAMTS6 DEPP1 IL33 PLIN2 PLA2R1 GGH HS6ST1 SLITRK4 PIK3R6 CCL3L3 TRAM1L1 DLL4 RGS4 FHL5

Column: CTM2-13-e1310-s002.xlsx-Lung-Unnamed_7
Caption: Supporting Information  Click here for additional data file
Genes (1486): TSPAN12 PPM1N FCN1 CNTROB HMGB2 C1QA MSANTD2 BATF RSPH1 MROH8 MMP24OS JUN MFN2 LAMC2 SOWAHC HPGD PIR RPLP1 SSX2IP CPVL EEF1A1 RPSA2 WIF1 AKR1C3 KLRF1 PAMR1 CALHM6 KIF2C MBNL1 IL2RG VPREB3 ELF3 SNX9 RXRA BIRC3 PCLAF ISG20 CKLF SEC23A IL1RN ZHX3 RHAG HSD17B14 LIMS2 CFAP90 SCARA3 NUDT7 S100P CDKN2AIP LGI4 MAF SLC4A1 LPL TNFRSF1B THY1 CCL21 PBX1 TSPAN7 SH3BP5 MMP9 RARRES1 CD300LB NDC80 RPS6 TMEM65 CD9 PRIM2 LAMB1 HRH1 CST3 GOT1 PECAM1 LGMN SLC6A14 CENPW GK STK36 WWTR1 DSTYK GLRX NFE2 PCDH17 JAM2 PIK3AP1 CIMAP1B ALOX5AP NAMPT GAS2L3 JPT1 CDC20 CDKN1C CCDC146 KLF6 SAMD9 MASTL GATM HLA-DRA CDHR3 FTH1 AOC3 TMEM100 SHC1 ZNF503 CD1D COX4I2 CORO1A RTKN2 BMPR1A MS4A1 EPB41L4B CCL8 MT-CO1 FABP4 TUBA1B CCSAP G0S2 ORM1 SOSTDC1 PTTG1 LAPTM4B FRY DLC1 ERLN B3GNT8 FCN3 ZNF610 DSE TGM2 CHCHD10 PF4 RASGRP2 SLAMF7 PDE9A CD37 RASGRP3 SRGN ADM SYNE1 THADA IL17B CFAP210 FCGR2B CCL11 HP NDNF RASD1 NT5DC2 PGK1 PCP4 ORC2 KIF22 PTGDS HMGA1 CD1C SYNGR2 CX3CL1 FAM241A ACVR2A MS4A7 MED23 PFN1 FLT1 LYPD2 S100A11 CRY2 PLN FAM162B CRADD AHI1 PPP1R10 HPGDS NR4A2 TAGLN CCDC57 USP32 ADGRF5 PCSK5 EPAS1 RFC4 RAD51AP1 S100A2 LCN2 CEBPD SEC24C CSF3R RPS27 WIPF1 CYP20A1 IER3 CDKN1A TPT1 CTSL CTSB PRCP LYPD6B SRPX RCCD1 NR4A3 CTSZ TOMM70 DEFB1 PYCARD UGCG CLEC2D CNN1 OPN3 CMC1 HMGB1 CAD ST8SIA1 EFNB2 FOXJ1 LGALS2 SPRY4 NSMCE4A SLC2A1 PPP1R14A CSTA SELL MVB12A WDR18 CD163 CCL5 IKBKB IFI27 LTBP4 MANSC1 PDIA4 TASL POLE EGFL7 ZFP36 LTB KDR IFIT2 S100A14 CEP97 CSF2RA CENPU PTGER2 VIM CLSPN NFKBIZ RFLNA RPL3 CES1 FABP7 STMN1 CST7 RRM2 MYZAP HEG1 H2AC25 HECW2 NOPCHAP1 COL5A2 ACSS3 TFF3 RABL2A IDH2 CABLES1 CCDC74A FUBP1 HLA-DQA1 ELAPOR1 DOCK4 FGFBP2 MCEMP1 KLRD1 SIRPB1 CA1 B3GNT5 F3 ATL1 RPL36 PLA1A CCL7 UBE2T IL2RA C3 CPEB4 MLF1 SPHK1 MSLN CD79B NPM3 SERPINE1 C1QB KPNA2 DNAJC12 CCL4L2 CXCL16 CLDN7 OVOL1 ID3 CD93 CLXN CXCL2 SEMA6A ZNF202 H1-2 MIB1 KIT RGS3 RPL32 SERPINA1 LURAP1L ABHD17B DNASE1L3 BCL6B TUBA4A TSLIG3B LRIG2 VSIG4 OLR1 HNRNPAB CFAP276 TERF2 FDCSP ANXA1 RUBCN UBXN11 PDCD1 SYNGR1 TPPP3 CMIP SF3A3 APBB3 PIMREG TSPAN1 IRX3 ARL5B SYNPO2 SLC7A7 INHBA ITGB6 MX2 HIGD1B FTL CD24 RASIP1 SLC25A12 FCGR1A COL12A1 DMXL2 AGER ZNF584 PGD EPDR1 OTULINL RAPGEF1 HBA1 CD86 RAMP1 IFI6 MAGI3 EDN1 ATP1A1 CSTB ERBB3 MORN5 THBS1 EPHA2 OLFML2B NR4A1 SLC44A4 CPAP TCIM DIO3 TIMP3 SRP54 HLA-DMA CDYL POSTN SNX10 MMP10 MACO1 HACD2 LYVE1 HCK MT2A TNFSF10 IBTK MT-CYB HEMGN LGALS1 SNCA CRABP2 AIF1 RAD9A CTSS CDC20B RPS29 LPGAT1 HLA-DQA2 LHX6 ARMH4 RBM4 BACH2 CHP1 CCL19 GINS2 GBP3 GCA UBL4A MMP19 RAD51 SMIM1 SKA3 PCTP SPP1 TMSB10 LANCL2 PCNA NUDT4 TIPARP CXCL17 PSEN2 C2CD4B C11orf97 RSAD2 PARM1 ALKAL1 CRELD2 MS4A3 GYPA SPIB LSP1 GZMB MAP3K7CL PON3 HSPA1A FGL2 ST6GALNAC1 ACSL5 PAPSS2 RASSF4 G6PC3 MTUS1 TOMM34 SNX24 SDSL MAPK15 CCDC86 PNMA2 RAB25 DGKE CSPG4 KLF4 DNAAF5 EPHB2 C1orf162 TMEM120A CLEC2B PAAF1 HIVEP2 GEMIN6 KIF20A LINS1 FASN CTSD IFIT3 TNFAIP6 IGHMBP2 UBE2S SLC38A7 RAMP2 HLA-DRB5 FBXL17 FERMT3 ACSS2 LCK RPL34 ITGA1 C12orf60 AQP4 ACTB NAA25 MNDA TACSTD2 CDK1 CFAP45 HLA-DQB1 SNAI1 LYZ CD74 NKX2-1 GDF11 TSTD1 AMDHD2 TCF21 PDE4B CD69 RGS5 CCNYL1 ZEB1 NR2C2 CD3D RTN4IP1 LMO4 RPS14 SAT1 SOX18 ZBTB44 RNASE2 RGS1 SLPI PTP4A1 CD84 SPI1 CCL17 NUSAP1 SULF1 CD300A STX11 ITGA8 WFDC2 HTATIP2 GPX3 UPP1 CCL3L3 GUCY1A2 MTERF3 OGFRL1 RRAD AGFG1 MYH11 LPAR1 METTL5 FPR3 ATP13A4 SLC11A1 MARCO CD1A PLK2 LIPA TRDMT1 ENPP2 SFTA2 ZNF287 JCHAIN TENT5C HS3ST3B1 ACOT7 SLC6A6 PILRA ATF5 FBXO5 B4GALT1 GPNMB KRT7 DNAJB1 FGFR3 GMPPA NFKBIA LTF FAM13C PPBP HLA-DQB2 PHLDA2 VPS13D AK4 IRF8 CEACAM1 PRDM6 DUSP2 P3H2 UCP2 ITPRID2 EMP1 MT-CO3 PLK1 ATP1B1 CLC SCD BTN2A2 CCND2 RBM47 ASB3 CD68 CAV1 RPS27A CCN2 CEBPB BAIAP2 MT1X CYB561 SRSF8 TMX4 H3C10 LST1 TRMT10A CD34 DOP1B PLA2G7 MT-CO2 SLCO4A1 VWF SDC1 COL5A1 PLAT BMP1 EHD1 ID1 SAA2 MUC1 HHIP SFTPC GALR2 CCL22 CDCA7 AGPAT2 CLEC16A FOS HBM IRX2 PAFAH1B3 SLC4A7 ATXN7L3 CFP ERRFI1 PRTN3 NNMT SMIM22 KLRC1 DGKZ DRC8 PID1 HCLS1 NARS2 GPRC5C SMAD5 RBM26 S100B EFEMP1 PRKAA2 SAMSN1 MGP CD80 RPL21 NBR1 BZW2 SERPINF1 TBC1D4 POLR1F LDLR CR1 SOX17 LXN CAPSL HBA2 MID1IP1 IL4I1 CPAMD8 ATF7IP ODC1 CDKN3 NDRG1 ADM5 DCN PTPRJ GZF1 SERF2 FGD4 CRTAC1 LUM BATF3 SFTPA2 CCDC92 TBX4 SELENBP1 GTF2I CCDC8 EIF4ENIF1 CXCL14 FILIP1 CAPN8 AHSP TK1 AHCYL2 EPHA4 APOC1 FADS2 CLIC6 ROBO2 SOCS1 SFTPA1 HAMP IER2 CCDC80 CP VMO1 JMJD8 HLA-DPA1 KCTD11 HACD4 MS4A4A HBB GRP CYP2B6 CFAP95 CRLF1 NPL FLRT3 TAMM41 SH3BGRL3 IL6 THEMIS2 ATP11A HELB HSD11B1 RHNO1 NPHP1 ANGPTL4 RPL27A AFF1 NFKBID VCAN NXN MT-ATP6 RHOB TPD52 STC1 C5 GIMAP6 TGFBR1 MCM5 ADORA3 AXIN2 IGFBP3 CSF1R RPL37A MED24 LAMP3 FGFR2 SCGB3A2 NSMF TRIP13 RNF123 CDH5 CD83 DDIT4 SOX15 TNFRSF12A POMT1 CCL4 PLTP IL32 IGFBP5 CALR PCOLCE PDZK1IP1 DKK3 CCL3 ACTA2 OSM CPNE8 GSTA4 ZFAND2A TMEM190 ZBTB16 F13A1 TAOK1 ANKH TUSC1 SCGB3A1 ASNS SH2D1A C6orf118 FSTL3 RNF145 S100A8 CKB IL1R2 HMGN3 IGLL1 SPINK2 CHCHD6 HLA-DMB CCR7 CKS2 TEX261 RAPGEF5 ZNF197 TNFSF12 FCER1A CSKMT ALAS2 INPP5F GAPDH PTGS2 PI4K2A RPL15 PRSS8 LTBP2 HABP4 SMYD2 MTRR IGFBP4 DDX11 LTBP1 PERP SLAMF8 MYCT1 CXCL8 C2 SLC39A8 KLHL22 LY75 ENDOV GNG11 RNF130 C7orf57 PACRG C1orf116 CLEC14A PRC1 RAMP3 MPO CFAP53 QSOX2 ZNF568 THBD FPR1 IGF2BP3 EGFR DIPK1B NIN FLT4 RAPGEF3 APOA1 TRIP11 PLEK VPREB1 LILRB5 FAM76A MT1E PPP1R15A SIRT1 CD52 ASGR2 GYS1 S100A9 LPCAT2 S100A12 CPM FOSB TBXAS1 APOE RASAL2 SOCS3 FXYD3 PDGFB CXCL3 RPS15 WDR54 SPNS2 PRSS22 SLCO2B1 CABCOCO1 UBXN10 DYNC2H1 HES1 CCN1 RBMS3 ATF3 CSF2RB CYP27A1 SLC16A10 EVA1A NSUN3 SEC11C DYRK1A HOATZ AREG FCGR3A ANAPC7 MMP1 ARHGAP11A LIF ABCA8 CENPM PLEKHH3 MSMO1 CXCL5 ELN COL1A1 FOXN2 TCL1A RASSF8 LIPG TNFRSF14 CFL1 PTN EGR1 ASL GGT7 LMNA CTSW ABRACL BIK USP28 HSPG2 TPM1 EBNA1BP2 C1QC IL23A ROPN1L ZNF823 GRB2 MYLK ALPL RPS3 PIP4K2B SACK1D FABP6 NCOR2 COL4A1 MIPEP FAM167B GMPR NKG7 IFITM3 SLC12A7 MMP12 COL3A1 CLDN5 TMLHE CAVIN1 LAPTM5 IRF6 MPEG1 CD40 CLIC2 LILRB2 HBG2 CALCRL CLIP2 CTNNAL1 ACAP3 HSPBAP1 TDO2 CRYAB PEG10 KCNH2 ACKR1 GPR180 CD79A GTF3C6 TBC1D19 FBLN1 IL33 C3AR1 EFNA1 KAT5 PSENEN JUND CFAP263 EPS8L2 CCNO RNF2 RPS18 KCNK6 NDUFA12 CLDN4 COXFA4L3 GPR183 GJA5 TMIGD3 DUSP1 MSH3 EMCN H4C3 CMTM5 IL1B FCGBP EOGT NRP2 CXCL10 DYNLRB2 CTSG PRR15L EPHX2 SPARC TGFBI MUC4 KRT19 PODXL H2AC6 POLR3K PLAC8 CIB1 MS4A8 SDC4 HBG1 GPRC5A HTRA3 NCAM2 HCAR3 GPC3 FCGR2A BCL2A1 SLC40A1 ADAMTS6 MAL2 RP2 AGR2 CTSC ORC3 FUCA1 MFSD2A SLC31A2 SFRP4 ZNF100 TNFRSF4 SGO2 CRMP1 HSPA1B ADA IL18R1 HSDL1 CREM ICAM2 TIMM23B TFRC IZUMO4 LMO7 CMBL CFAP43 EIF5A2 AQP3 PABPN1 UPK3B TIMM8A ADH1B LYST FOXF1 REL GSDME GPIHBP1 HILPDA PIK3CB ACBD3 IDO1 RUVBL1 CD14 TYMP C7 JAML GPR107 LRRK2 ITIH5 ACAT2 GJA4 HHEX TMEM88 B2M ZNF350 SPTBN1 POMC AKAP12 NUP37 AGR3 DNAJC25 ANO10 DHX8 CYTIP ROCK2 BTK CLU GDF15 CD244 HSPA6 INSIG1 EGR3 CA3 TCN2 SLC25A40 PLAUR LPCAT1 SHROOM2 ADCY7 UNC119B RNASET2 CD53 DDR2 ARL4D IFT22 MMP7 CIMAP3 TANC1 HOOK3 MS4A6A LGALS3 MPHOSPH6 CYB5A LRP6 BLVRB NAPSA CITED2 DPCD KRT8 CTSV PRKCB CD2 ASAP2 SOX7 MT-ND4 VCAM1 SGK1 SERPINB9 CSF3 MCAM PRDX2 GEM PHLDA1 UBXN6 EPCAM CAPS CFTR PLBD2 NUF2 SLC1A2 AASS NDUFAF6 TPST2 SLC2A5 CPPED1 MMRN1 C1orf54 HLA-DPB1 RETN LEPR EMP2 CLEC10A CA4 KIF9 PIM3 RFX2 RGCC CDC16 CDCA3 UBE2C MRC1 SFTPD FSCN1 RRAGD DUSP6 HAS1 ISG15 CNKSR3 KRT18 NEK9 CNPY4 ACSL1 FBLN2 TMEM69 ZBTB45 SLC25A20 SBF2 NOTCH4 APOBEC3A STEAP4 PALLD C22orf15 WARS1 AURKA CLEC5A ZC3H12D CFI IGSF6 HBQ1 ARL6IP1 THAP2 BEX1 EGLN3 LSS RPL13 TMEM14B CTSH CELSR1 MFAP4 UCHL1 VNN2 VSIG10L CIMIP1 CCNB2 GJA1 RGS2 IGFBP2 F10 SPR HSBP1L1 CXCL13 GSDMD NME1 DEPP1 TMEM71 KLK10 NEGR1 RPS19 CXCL12 PLIN2 ESAM GNLY ITGA2B NEXN ZNF436 SETD2 ANKRD37 ROBO4 RGL4 ITLN1 IDI1 ZBP1 SEMA4B RPL13A MYC RPL31 HMGCS1 CLDN3 S100A4 CIP2A DUSP4 CFAP126 FPR2 SFXN1 RAB24 ZDHHC13 IPMK NPAS2 ZDHHC19 CKS1B GBP4 FABP5 CXCR4 SLC39A3 PPA1 FOXP4 SDS CDCP1 PREX1 CREB5 BPIFB1 STARD4 MT1A FOLR1 FEZ1 ITGB2 PLAA PRSS57 ZCCHC3 HBD DMBT1 CHI3L2 SLC2A3 H4C8 CETN2 LRG1 PEDS1 NRGN BHLHE40 IKBIP PLCB4 KRT17 PPP1R37 KIF13A ITPR3 FEN1 ZCCHC17 ZNF630 COTL1 ARHGDIB CH25H IRS2 CLIC3 H3-3B TRIM25 TCF4 DMPK SCGB1A1 NPR3 FMO2 LENG1 CHAC2 RNASE1 RGS16 NCOA6 C5orf22 BCAM EVI2A RPA3 COL1A2 ACP2 DNAAF1 PKMYT1 HBEGF MATN3 NUCB2 CDC42BPB FAM178B HSPH1 MADCAM1 MGST1 MORN2 SLC25A44 PDCL3 TMSB4X ZNF331 MTHFD2 BTG2 PIGR CDC6 RDH10 HLA-DRB1 GBP2 STAB1 SPRY2 XCL1 TIE1 OASL GYPB LRRC25 CDH1 UBE2E2 APAF1 ALG12 TNFSF13B SIRAL1 LRRC32 SAA1 ADIRF SAMHD1 DHCR24 ITM2A ATP1B2 LCP1 KLF2 MT-ND1 RNASEH2A PDE6G SLC34A2 PLA2G2A TMCC2 COXFA4L2 HMOX1 FCER1G MXD1 TMEM214 ZWINT CXCL1 CCNB1 TC2N A2M C12orf75 BMS1 AQP1 MYO6 OAS1 APLNR UBN2 DUT GZMA XRRA1 TMEM176B H2AZ1 TOP2A AJUBA ZDHHC4 NCOA7 COL6A6 MFSD12 FRZB CPNE2 COL4A2 ARID2 PFKFB3 TCF7L2 PKIB VWA5A SCARB1 RNASE6 MX1 PTGIS PGC SOD2 ACTG2 TMEM86B EPC2 CLEC7A ALOX5 CD109 SYNJ2 MYO1B CLDN6 NAA30 TRERF1 CD300E TENT5A PCNT CCL20 RCAN1 HDC GOLM1 ID4 IL10 IL6R HCST PLA2R1 COL6A3 MRAS RND1 DLL1 H2BC15 MYL9 CAVIN2 CFAP144 SYNE3 LRRC75B PIM2 CD3E BIRC5 ABCA3 GNG2 MXRA5 TIMP1 UBE2F C5AR1 SFTPB DCBLD2 KITLG DHFR PLBD1 TYROBP MMAB MT1G MUTYH C16orf89 PIAS3 SVOPL GMFG CCL2 HBZ CD7 RAPGEF6 EBI3 ECSCR SCNN1A BGN THUMPD1 TPSB2 SELE DNALI1 AXL GP9 TMEM176A TM4SF1 GRPEL2 NECAP1 TMTC3 ARHGAP26 DEFA4 ACKR3 CAPG RNASEH2B PCDH18 TEK CDCA8 RPL10 HYAL2 GRAP2 CTLA4 RPL7 IGFBP7 DPYSL3 RUNX2 KLRB1 RSPH9 FOLR2 SPMIP6 ARHGAP28 CLDN18 NCKIPSD TNFAIP3 AP1M2 ETV5

Column: CTM2-13-e1310-s002.xlsx-Kidney-Unnamed_7
Caption: Supporting Information  Click here for additional data file
Genes (1534): ADM TNFAIP2 HBG2 SULF1 CTSB SLC25A37 CHST2 SBSPON RARRES1 ARL4C ALDH1A1 DEPDC1 RPL37 CPE CLDN10 TSPAN2 ABCC3 AZGP1 ORC6 ZNF563 CTSK PDK3 KIF11 GRAMD4 COL15A1 TROAP UGT2B7 OCRL BCAT1 HIGD1B RFWD3 RHOB TSEN34 USP27X TTF2 S100A8 TNFRSF4 TRIM59 LMBRD2 COL3A1 PHF19 USP34 APLNR APOBEC3C SAMD10 MAF BUB1 EMSY CRYGN ISG15 PRSS23 SPP1 SLC66A3 LYN LYVE1 KIF24 STK32B A2M SLC2A1 MYL6 MYH3 NTN4 SERPINF2 PCDH12 LGALS3 HLA-DQA1 NAMPT BLVRB C9orf50 PLTP SLC35F2 PPP1R12B LDB2 APCDD1 IL2RG ACKR3 ZFP14 SOCS3 ATP1A1 CRABP2 FLNA ELK3 FOLH1 FBXO27 NOSTRIN FGR MTHFD2 GPIHBP1 MT-CO1 PLS3 ZNF747 COL6A3 MYO1C UCP2 SHTN1 TSPAN12 TPM2 ZSWIM9 KNG1 NAT10 ADH6 SLC25A43 TYMS IRX1 ALPL GPR137B RNASEH1 BGN MYL9 UGT2A3 FXYD3 TST ZNF143 HCST AARD DDIT4 GADD45B MROH8 ADGRL4 ECSCR IFIT2 NPPC SLC26A4 MT1E LTF ATXN7L3 GK PPP1R14A PRPS2 B2M MXRA5 ATOSB C1orf115 APOBEC3F ERI1 COTL1 RAB31 CSF1R AURKA HAO2 TMPRSS4 ASS1 ANXA1 GIMAP4 F13A1 SUV39H2 PIK3R3 ATF3 LDB3 IFI6 WFDC2 EMX1 ICAM1 RPL13 SLC22A17 PEG10 JUNB KDM2B CHRNA1 GZMB SERPINB1 RNF220 KL DLL4 ITCH NUSAP1 LPL SMIM24 ACE HMGCS2 ST6GALNAC2 PPP1R14C PLVAP FRK EDN1 USP54 ADAMTS18 GDF15 BTG2 ICAM2 TINAGL1 SLC2A3 ACSM2B GMFG MFAP4 RPS27A SOX15 PLAUR KLF10 SLC5A12 NDC80 DGKD SLC34A1 SERPINE2 LDLRAD3 ALDOB HAS2 VMAC MYL3 IFI16 PPBP TMEM233 KIT MMP7 INSIG1 CETP EYA4 SERAC1 DEDD2 PIK3AP1 GABRD CALB1 CD40 PPID TEFM CFH RAPGEF5 EIF2AK3 KITLG SPIB H2BC9 PIP4P1 CIDEB RNASE1 NEMP1 BCL6B CREM MFSD8 FOLR1 CLDN1 CA4 ZNF331 S100A6 ZNF439 HBEGF SLC12A1 LCP1 ADAM15 CAVIN1 NPAS4 FGF8 TNFRSF21 SLC10A3 VSIR FUT1 CLCN6 C3 DAPL1 NUCB2 GALNT3 CDKN1C TMEM52B TMEM100 CLDN15 RIPOR3 CUBN TSHZ3 SULT1A2 RPL7 DNAJC27 TPM1 APOC1 REC8 ARPC1B TWIST2 CNTNAP1 MAP3K3 CD34 GPX3 AURKB SDF2L1 PBK PI16 SYNPO2 PODXL MCAM OLFM3 PI15 ACKR1 HYAL2 KLHDC8A SOX18 WIF1 FCGR2A PTCHD4 TNFRSF25 OGFRL1 PLD4 GPC4 DACT3 SYP COXFA4L3 PAPPA2 SYDE1 NDST3 KPNA2 MT-CYB SEMA3D COX4I2 LMX1B LRRTM2 MX1 TSEN54 RPS25 EPCAM RNASET2 FHL1 SPARC ANPEP CDH6 NELL2 ADAMTS13 SOX7 DOK4 MEST KCNE4 IGFBP7 ADGRG1 MGP AQP6 CYP26B1 ADAMTS1 MGAM MB21D2 SALL3 CAND2 GPR27 ARL6IP1 KCNJ16 FABP5 S1PR3 S100A2 TMEM156 PRCP TM4SF18 SAMD8 SNAPC4 TOPORS ARHGAP42 FTL COL1A1 RPL32 FBXO15 RBM28 LAMP5 DLST IL7R MMS22L GLUL EAF1 CPNE8 SCGB2A1 FCN1 GCGR KCNS3 ETNK1 KDM4C ENTPD1 PDE2A HCAR3 PALS1 HSPA1A ATP6V1B1 IL33 APOA1 HILPDA KANK4 INPP5D PLEKHG3 DNAJA4 BRCA1 SPARCL1 HMGB2 SSTR1 RAB29 CD68 MME S100A4 LY96 CLDN4 PECAM1 STXBP2 ITGB2 EYA3 CCN1 ADNP2 FTH1 NAV2 LHX1 RPL36 RNPEPL1 KRT7 MTX3 CYS1 PAQR3 FCER1G TPX2 SCN2B UGCG SLC66A2 RPS6 GPM6A UNC13C PNOC FREM2 PHLDA2 BHMT BAG3 INHBA PPP1R16B PHOSPHO2 GPRC5A GPR183 DEDD HLA-A CLIC5 DKK1 CLDN11 CAV1 LTBP4 GJA5 CAMK1D KCNN3 PDZK1 ANO5 SLCO4A1 SUV39H1 ZNF850 TDO2 FXYD2 SLC43A2 TCL1A FGF7 IL18 MT-ND2 TUBB2A MS4A3 SSUH2 ZNF618 SQOR GSTA1 KRT19 MT1X IL32 PCLAF FBLN2 OSTF1 SLC60A1 RPL27A GPAT3 SCNN1A BMP2 CDK1 GATM TGFBR2 ACTR1B COL14A1 ZFP3 CD82 PLS1 MESP1 RGS2 GJA1 SCT SOD2 SMS DTX1 NLGN4X ALMS1 CENPH CD3D SERPINB9 FLRT3 DIS3L2 IER2 DPY19L1 NR4A2 TMEM213 FEN1 LST1 SLC6A8 EEF2K ARC AQP1 TCF21 FAM169A PCSK1N HBA2 HMMR SERPINA5 PCP4 FOS ANXA4 RPS27 CGAS NFIB ESAM MPP7 CSPG4 ITM2A RPL36A BCAM PCOLCE OAS1 MAVS MAL SELL PHETA2 UPK3A TSPAN10 SYT17 BLTP3B SELP CD9 RPLP1 NID1 CENPM EMCN CD24 ARFGEF3 ACTA2 ASPDH RRM2 MOCS3 FAS DLG1 VEGFA BST2 LUM UBB CYP1B1 GNLY MSX1 PDGFB DAPP1 TMEM176B CLEC4E HES1 LYSMD4 ST3GAL6 RARB SCUBE3 CSF2RB ATM DUSP1 TIMP1 ANGPT2 ITGA5 SPTBN1 GALNT9 PVALB ACP5 EEF1A1 NECTIN3 UCHL1 CD52 PDP1 PLAT THAP6 SKA3 MOB3C TENM3 FAM47E GGT1 DACT2 COL1A2 MAD2L1 HK2 IGLL1 TFRC SAMHD1 RPL9 GZMA RET UBASH3B NUP37 PRR11 XCL1 ID3 ATP6V1G3 PTPRO SOX4 TNC BCL9L HAPLN1 CDCA3 RNASE6 ALDH3B2 BIRC5 PDLIM3 NPNT FAM107A CTSL STARD13 RPRD2 PTPN5 RIPOR1 MCM7 CD48 AGR2 GPC3 CRYAB SULT1E1 CSTA RPL15 ACKR5 MXRA8 POMC FBN1 SHISA3 RASD1 RPL37A HLA-DMA GPR176 SLC27A2 CLU SLC16A10 PPP1R3E AGXT2 TPPP3 HLA-DQB1 MDK EPHX2 TRIM25 S1PR1 IFITM1 THSD4 PSD3 MEF2C SPON2 SCARF1 LXN MADCAM1 B3GALNT2 CLEC9A EFL1 ZNF44 HAUS3 DHFR VPREB3 ITIH5 SAPCD2 XPNPEP2 PCBD1 FECH BCL2A1 PRKCD RPL23 LGI1 HOXB7 PSAT1 TMEM88 RAB11FIP5 ATG16L2 ZNF189 SLC30A3 HLA-DRA PRSS35 ITPRIP TNNI1 CPTP HBA1 NCAM1 PRKCI ZMYM4 TNPO2 PROM1 CHD8 RECQL CRMP1 SLC12A3 EFNA1 CHST11 TLL1 FAM229A HSPB8 GIMAP6 PTPRC PLEKHG2 ITGA8 ERBB3 EVPL ABAT KIF14 PLCL1 LRRN2 RGCC VIM GATA3 MECOM VASH1 CFAP276 NUDT19 BMPR2 CD53 ODC1 CD36 ADAMTS9 PTGDS NKG7 ARFGEF1 CXCL10 LAMA1 CASP1 NID2 TXNIP AKAP5 ZFP36 KRT17 HIPK1 NCOA4 IGFBP3 GYPC FRMD8 THRB ANGPTL2 ARHGEF3 S100A11 ATAD2 RERGL TGM2 SCIN NTF3 PROCR MPEG1 HLA-DMB KCTD12 DTL CD93 STRN VEGFC EPAS1 CCL4L2 RPS14 VWF TNFAIP6 ZNF19 PRTN3 EDN2 CCNE2 TWIST1 LIMK2 LOXL1 AEBP2 BLNK SDR42E1 CRABP1 FERMT3 ESM1 FOSB JUN MAFB FHL2 CLEC18B TBC1D2B SH3BGRL3 PDE1A SLC6A6 KLF2 SLC1A4 CPNE2 REN PRMT6 WNT11 ANGPTL1 RPL35A RAB35 TCIM RPL13A SCNN1G SPINK1 SLC22A12 BHMT2 KIF4A PCDH7 FN1 NR4A1 CLEC18A LGALS2 DRC12 ITGA9 SGK1 CHI3L1 EIF3M BAIAP3 CPOX PPP1R15B VCAN EMP1 ACRBP APOE KLK6 IRX3 MYOM2 TSPAN33 CACNA1G BEX1 MCM2 C1orf162 BBS1 PRR16 HPN CXCL12 SLCO2A1 ETS1 S100B GSN UBQLN4 LTB MT-ND3 H4C11 ANXA13 PAMR1 DIPK2B PTGER3 NCOA7 RHOJ RBPMS2 ERBB4 FASTKD1 NUAK2 TNFRSF11B ACE2 F10 CTPS1 HCLS1 TTK NAIF1 RAMP2 LRATD2 ANKFN1 CDKN1A GABRA2 COL4A1 AVPR1A FXYD5 PDZK1IP1 SRGN DYRK2 HSPA5 CDH13 COL12A1 EDIL3 ATP6V0A4 SCML1 FRZB IFIT3 GEM SOD3 CLDN16 RELN RGS16 AGT MT2A HSPG2 TGFB1 LAMC3 AQP3 UPK1B MYCT1 AKAP1 ZNF438 SPA17 TIGD7 INMT ERP27 EMILIN3 RP2 PTH1R HLTF TK1 HBB TRAM2 AGTR2 TMEM72 APOM CAVIN2 ERCC4 SPI1 COL21A1 UMOD RCAN1 CAV2 NHERF2 SYNRG PLXND1 GPER1 ANGPTL4 LHFPL6 ABI3 NRIP2 LRRTM1 SLC16A4 NEFL MT-ND4 GALNT14 CBX6 CALCA MYD88 DEPP1 NUF2 CCN2 RCN3 SNX25 TCEA3 STOM COL5A1 COL4A3 ELF3 UNC5B EMILIN1 MT-ATP6 S100A12 TACSTD2 NR0B2 FOXS1 OGFOD2 RETN MRGPRF RETREG1 FBLN5 IFIH1 CILK1 SLC39A8 ZNF124 CEP85 F2RL3 RPS15 FAM167B LACTB2 TAGLN SPOCK2 RPL3 ELF5 PIP5K1B MT1H RPS6KA6 GJA3 CXCL8 SLC4A1 SLC5A2 VAT1L C5AR1 CRYM KCTD18 ASRGL1 HSD11B2 NFKBIZ METTL8 HLA-DRB1 YEATS4 KCNJ15 ZBTB7B HLA-DPB1 HMOX1 FOXC1 ITGA7 NAALADL2 CEP290 DUSP7 AOC1 THBD PLIN2 PLN UGT2A1 ZSCAN25 APCDD1L MYLK AQP2 SEMA3G EDNRB LPAR4 SYT13 CDKAL1 CLC ALOX5AP TMEM185B KIRREL1 TMCC2 HBM PLPPR2 ADAMTS4 RIPPLY1 PAX8 CARMIL1 LOX EPHA7 CCL11 SLC35B4 GALNT11 DSCAML1 IER3 RIDA LSP1 AIF1 HSPA1B TSPAN15 SCGB1C2 COL9A1 GNAI2 SLCO2B1 CLDN5 SH2B3 TNK2 ANXA3 PSMA2 DNAJB1 ZEB2 LMO4 FCN3 TGFBI LMO2 TUBB4B CDCA7 ZBTB2 FSD1L TGFBRAP1 BMP7 ZNF611 PLPP1 SUCNR1 UBE2C ACAD8 UBALD1 IER5 FAM13C ZBED4 CRYL1 SLC30A1 RAMP3 KIF6 MPP1 PCDH18 DSEL NDNF VCAM1 COL5A2 F2R C21orf58 LPAR1 SH3BP5 KCNH3 WNK1 DPP4 DEFB1 C7 CCND1 TSC22D3 RBP5 TCF20 RPS19 ADGRB2 FAP MBNL3 CCDC152 FREM1 THAP1 PLPP3 CLDN7 G0S2 TFPI ISLR LRRC19 RNF169 SLC39A4 TSPO ETS2 PYGL PRRG3 ARMC7 NOP2 ASAP2 PLEKHO2 DCLK1 SOST MYOZ1 PTN TIE1 TMEM204 LRP2 RNF180 ACTMAP SLC15A1 HLA-E OTUD3 FTCD GNG11 SAT1 IFI27 MMP2 VDR MAP3K7CL NNAT DUSP6 DRC3 RBM12B CCL2 LGI2 KLF9 CA2 STC1 KLHDC8B SERPINA1 RPS12 DNASE1L3 VASP CXCL1 RPS29 TMSB15A DUSP2 PDGFRB DUSP28 HPDL LYZ PTGIR CRHBP MYO3B BCHE TMTC2 KLF6 RPL31 NRGN CDH5 NFKBIA FZD1 DSE DCN ARHGDIB LEFTY1 CD44 SHE CA12 CLDN2 PELI2 YRDC PDGFRA TNFAIP3 RBP7 ZNF347 FIBIN CCL3 RGS5 KDR CFD CEBPB DTD2 TRAF6 KIF2C AKAP12 HNF4G AGMAT GJA4 LIMCH1 PIP4P2 CD74 GLIS2 ZNF785 TSPAN8 TYROBP CAPS LYNX1 ACTN2 SEMA6B CHAF1B ACAA2 TUBA1C FABP1 TATDN1 C1QTNF12 RMI1 EHD3 RIC3 TSPAN1 THSD7A JAG1 TNFSF10 ACVR2B PERP PPFIBP2 AMACR PTGR1 ADH1C ATP13A3 PLK1 DHTKD1 TMEM207 POU3F3 CCL5 MT1F CSNK2A1 ENG EGFL7 CSRNP1 KLHL13 FLT1 TSPAN7 TBX3 RFK TAGLN2 GFRA1 PCSK5 SMIM5 COL6A2 MS4A7 EGFL6 POLD1 GMDS HOXD1 RBPMS OLFML2B TBC1D9B GADD45G STC2 ERG GASK1B CEACAM1 PLP2 SLC6A19 HCK PDLIM1 KLF4 CHODL FAM131A SERPINE1 LNX1 CXCL14 TRAF3IP3 KCNJ8 PFKFB2 SLC13A1 ABHD17C IGFBP4 TIMP3 HBG1 PTTG1 CYGB ATL1 HSPA6 FGL2 DAB2 SOSTDC1 VWA8 YWHAH PLAC8 TBXA2R MARCKS MYL11 PCNA CKS2 SLC22A11 MON2 FABP3 ARHGEF16 C2CD4B MAFK PTX3 HABP4 LIPG PRND SLC4A9 CPXM2 HLA-F FCGR2B HRCT1 SLC33A1 CKAP2 CDKN2D OPLAH CLSPN ERO1A SPRY1 TNFRSF12A GALNT15 CLDN6 RSPO3 FA2H COXFA4L2 TEF TRAIP CTSC SNCA C8orf89 CDKN3 CPM CCNB2 TMEM176A THBS1 CYP27A1 MMRN2 MFSD6 ADARB1 SFRP1 AFAP1L1 ARRB2 CLEC14A RAC2 MSMO1 LRP11 CYP4V2 GNA14 LMNB1 HMGA1 CAMK2B SLC5A9 OBSCN FGD5 DUSP4 STK17A RPL21 ATP2A2 PHYHIPL TMSB4X RPL34 TYMP HS3ST1 NIPSNAP1 CCNA2 RPS18 CAPSL AFP CARD16 GSTM3 IL6ST ENPP3 UTP18 STAB1 NPY1R APOL4 RPS3 PHTF1 CCL4 CD69 CCDC138 DHX37 GCA CDC6 LPAR6 POSTN GFRA3 KRT8 OPCML MT-CO2 FMO1 LRRC32 MS4A6A BOC PRR15L FDXACB1 RPL41 TMT1A PPP1R15A IL16 UPP1 COBLL1 HOXD9 DPYSL2 HBD TRIM71 ENPEP ASPN MID1 FABP4 C1S SKIL EFHD2 SLC5A8 ADGRF5 NEK2 PRC1 MOXD1 FLT4 MAGI3 CXCL16 SLCO3A1 CPXM1 AOC3 FAM162B CENPA TOP2A CHRM3 DIP2C HERC4 ADIRF DISP1 CDKN2C NPHS2 SPON1 PLAC9 PCK1 TMSB4Y HOPX DEFA3 ELN LGALS1 TMSB10 P2RY2 HEATR6 FES C1QTNF3 TMEM119 TTYH1 ITGA3 AUNIP INKA1 SLC47A1 NEXN SNAI1 ID1 CDC20 DAAM2 SOX17 TNFRSF1B ACSM2A CST7 DCAF15 WT1 CYFIP2 DNMT3B NCOR2 RPL10 OLFML3 LRIG2 PDPN CCNB1 LRBA ABCA1 TUBA1B NFE2 ZSCAN31 TMEM169 KCNJ1 HLA-DRB5 TEK APOLD1 MSRB1 PLEKHA7 SGMS2 SFRP2 UACA SLC14A1 CCDC170 CXCR4 SLC22A3 FAM120B DNAJB4 ORC1 SLC3A1 COL24A1 GIMAP7 PMP22 INSR CTSS TNNT2 ATP1B1 ATP6V0D2 CITED1 NT5E HLA-DPA1 COL4A2 GLYAT LYPD1 IGFBP5 THY1 SPHK1 BEST4 CELF4 FAM151A CCL3L3 KIAA1671 MPC1 CALCB H2BC18 AHSP IRX2 PTMA EGR1 CALM2 GLYATL1 HLA-B SLIT3 GATA2 SIX2 PDCD7 HLCS SLC15A3 CST3 HOXA5 ADAMTS16 H3-3B CABLES1 FOXD1 CADM1 PHC2 CLCNKB LAPTM5 SAAL1 TOMM70 TMPRSS2 RRAD RAB3B ID2 LMNA RGS1 UBE2T PTGER4 MT1G NELL1 PCDH17 MT-CO3 RAD51AP1 F8 ROBO4 SREBF1 SPEG CLDN8 TYRO3 TM4SF1 SETD1B CHEK2 RPS3A CLTRN S100A9 C19orf33 JAM2 CD14 EMX2 DEPTOR CRTAC1 RFESD SLC16A3 DUSP5 MAML2 RRP12 TMEM255B
